Paper: PMC4704781
Gene lists read by software from the paper's tables and supplementary files (Rummagene). Names were converted to human gene symbols, whatever the organism studied; row order is not kept.

Column: pgen.1005679.s021.xlsx-Prioritized_variants_from_exome-Gene
Caption: mitochondrial disorders led us to classify these variants as inconclusive with respect to pathogenicity (**S3**)  Mutations and pVUS in nuclear DNA.Detailed list of all prioritized variants and all confirmed pathogenic mutations identified from WES in this study de_novo, de novo mutation confirmed by trio-based Sanger sequencing; sib_segregate, The variant is segregated with phenotypes between sibling(s); trio_confirmed_by_Sanger, the variant is confirmed by trio-based Sanger sequencing; validated_by_cDNA_phasing, phased using cDNA; validated_by_gDNA_phasing, phased using gDNA; validated_by_sanger, the variant is validated by Sanger sequencing; chrX_male_mother, the variant is inherited from mother to son not_clear_signal_by_sanger, the variant is not validated well by Sanger sequencing.(XLSX)  Click here for additional data file
Genes (98): ACAD9, AFF2, ALAS2, ARHGAP4, BCORL1, BEX5, BOLA3, C1QBP, CACNA1F, CIT, CLCN2, CLCN6, COQ4, COQ8B, COX10, CPA6, CYBB, DIAPH3, DMD, DNAH5, DTNA, EARS2, ECHS1, ERCC6L, FER1L6, FLNA, FLNC, FMO1, FRMD7, GABRE, GFM1, GIPC2, GPRC6A, GRIA3, GSAP, GTF2E2, GTPBP3, HEPH, HIF1A, HSPG2, IARS1, IRS4, KARS1, KLHL34, LRPPRC, MAGEH1, MAP1A, MECP2, MIOX, MPV17, MRPS23, MYH11, MYO16, MYO1D, MYO1F, NALCN, NDUFA10, NDUFAF6, NDUFB11, NDUFS4, NLRP12, NOL6, OR52N1, PC, PDZD4, PNPLA4, POLG2, POR, PPP1R3F, PPRC1, PSMD6, PSMD9, QRSL1, RARS2, RIPOR3, RPS6KA6, RRM2B, SCO2, SKIC3, SLC25A26, SPAG17, SPTB, STARD8, STS, SUCLA2, TAF1, TBC1D8B, TNNI3, TOR1AIP1, TRAPPC10, TRIOBP, TUFM, TXLNG, UTP20, VSIG4, WDR75, ZC3H13, ZNF431
